Paper: PMC1382219
Gene lists read by software from the paper's tables and supplementary files (Rummagene). Names were converted to human gene symbols, whatever the organism studied; row order is not kept.

Column: 1465-9921-7-21.nxml--DNA_methyltransferase
Caption: marks is the widespread methylation of the C5 position of cytosine residues in DNA [**1**]  DNA methyltransferases (DNMTs) and methyl binding proteins. Dnmts establish and maintain methylation marks whilst methyl CpG binding proteins interpret these marksDNMT1DNMT2DNMT3aDNMT3bDNMT3LMethyl CpG binding proteinMeCP2MBD1MBD2MBD3MBD4
Genes (7): DNMT1, DNMT3L, MBD1, MBD2, MBD3, MBD4, TRDMT1
